Gene lists read by software from the paper's tables and supplementary files (Rummagene). Names were converted to human gene symbols, whatever the organism studied; row order is not kept.

Genes (13): ABCA12, SPTLC3, LPL, CYP3A4, APOL1, ALOX15B, APOL3, FABP6, PLB1, CYP2C18, AADAC, DGKG, LIPA
Column: 41467_2025_65988_MOESM9_ESM.xlsx-Supplementary_Fig_6-Unnamed_1

Paper: PMC12695892
